Gene lists read by software from the paper's tables and supplementary files (Rummagene). Names were converted to human gene symbols, whatever the organism studied; row order is not kept.

Genes (14): ATAD3B, CA2, DCD, F13A1, IGFALS, JUP, KIF20B, KRT14, KRT19, LBP, LEP, MAN2A1, MRS2, S100A12
Column: ijms-26-10114.nxml-Table_2-Protein_Name

Genes (15): ARG1, ATAD3B, CA2, DCD, F13A1, IGFALS, JUP, KIF20B, KRT14, KRT19, LBP, LEP, MAN2A1, MRS2, S100A12
Column: ijms-26-10114.nxml-Table_3-Unnamed_0

Paper: PMC12564110
